Source: Rummagene, which extracts columns of genes from supplementary tables. Genes are given as human symbols even where the study used another organism, and not in the table's order.

Genes (15): HLA-E, CTLA4, KLRD1, KLRC2, KLRC1, EOMES, LAMP1, CD14, NCAM1, CD19, PTPRC, CD4, KIR3DL1, ITGA1, ITGAE
Column: cancers-15-03362.pdf-5-Antigen

Paper: PMC10340516
